Paper: PMC2994767
Gene lists read by software from the paper's tables and supplementary files (Rummagene). Names were converted to human gene symbols, whatever the organism studied; row order is not kept.

Column: pone.0014152.s004.xls-Sheet1-Entrez_GeneName
Caption: the complete list of significantly changed phosphopeptides can be found in Tables S2 and **S3**  Significantly alterered phosphopeptides based on spectral counts. The G-test was used to identify significantly affected phosphopeptides based on the number of observed spectra. NS = not significant.(0.06 MB XLS)  Click here for additional data file
Genes (141): ABCC1, ABCF1, ACIN1, ADD1, ADGRA2, AHNAK, AKAP12, ARHGAP1, ASPH, ATXN2L, BAIAP2, BAZ1B, BCLAF1, CAVIN3, CCDC6, CCDC88A, CCNY, CDC42EP4, CDR2, CHD3, CLASP1, CNOT12, CRTC2, CRTC3, CTNND1, CTR9, CYBRD1, DAB2, DCP1A, DKC1, DNAJC17, DOCK10, DPYSL2, EGFR, EHBP1, EPB41L2, EPRS1, ERC1, FIP1L1, FKBP15, FMN2, GIGYF2, GTPBP1, H2AJ, HDAC7, HLCS, HOMER3, IGF2BP2, IGF2BP3, IQSEC1, IRS2, IWS1, JUN, KANK2, LARP1, LEO1, LIG1, LIMA1, LMNA, LMO7, LPXN, MAP1A, MAP1B, MAP7D1, MARK2, MAST2, MCM2, MGMT, MTMR3, MVP, MYBBP1A, NES, NF1, NFATC4, NIPBL, NKAP, OSBP, PDLIM2, PFKP, PGRMC1, PHLDB2, PLEKHA5, PPAN, PRCC, PRICKLE1, PRKAR2A, PRKD1, PRPF38B, PSMD2, PTGES3, PWP1, RAB3B, RABEP1, RALBP1, RALGPS2, RAPGEF6, RAPH1, RBBP6, RBMX2, RELCH, RRAGD, RRBP1, RRM2, SASH1, SCARF2, SCYL1, SEC16A, SGPP1, SH3PXD2A, SHROOM3, SLTM, SNTB1, SNW1, SORBS3, SRRM1, SRRM2, SRSF1, SRSF4, SSR1, SSRP1, STARD13, SYNPO2, TAF3, TBC1D10B, TBX3, TJAP1, TJP1, TMF1, TMPO, TNS1, TP53BP1, TP53RK, TSC1, TSC2, UBAP2L, USP6NL, VCL, WASHC2A, WDR44, YBX1, YTHDC1

Column: pone.0014152.s003.xls-Sheet1-Entrez_GeneName
Caption: 2 , and the complete list of significantly changed phosphopeptides can be found in **Tables S2**  Significantly altered phosphopeptides based on peak intensities.(0.08 MB XLS)  Click here for additional data file
Genes (149): AAK1, ABL1, AHNAK, AHSG, ALS2, ANKRD28, ARHGAP35, ARHGEF2, ARHGEF6, ASMTL, ATP2B1, BCLAF1, C11orf58, CARMIL1, CCDC102A, CCDC88A, CDC42EP1, CDC42EP4, CDH11, CDR2, CEP170, CFL1, CNOT12, COPB2, CSTF3, CTPS1, CTR9, DAAM2, DAB2IP, DLG5, DNAJC5, DPYSL3, EIF3G, EIF4B, EIF4EBP1, EIF5B, EPB41L2, EVA1B, FKBP15, G3BP2, GFPT1, GOLGA4, HCFC1, HDAC1, HMGA1, HS1BP3, HUWE1, IFI16, ILF3, ITGA4, IWS1, JPT1, LEO1, LGALS1, LIG1, LMNA, LMO7, LRRFIP1, LRRFIP2, LUZP1, MAP1B, MAP4, MAPK1, MAPRE3, MAST2, MATR3, MTFR1L, NEXN, NSFL1C, NUCKS1, NUP98, OSBPL3, PABPN1, PAGR1, PARD3B, PAXX, PCNP, PDAP1, PDCD5, PDPK1, PGM1, PGRMC1, PGRMC2, PJA1, PKN2, PLEC, PLEKHA5, PPFIBP1, PPP2R3A, PRICKLE1, PRICKLE2, PRKAB2, PRKD1, PSMA3, PUM1, PWWP2A, PXN, RAB12, RALGAPA1, RIPOR1, RPLP2, RRAGD, RSF1, SASH1, SCRIB, SEPTIN5, SF3B2, SH3BP4, SH3KBP1, SHROOM3, SLC17A5, SLC7A6OS, SRRM1, SRRM2, SRSF9, SSB, SSRP1, STMN1, STRN3, STXBP5, SUPT5H, SVIL, SYNM, SYNPO, TAB2, TJP2, TLN1, TNS1, TNS3, TP53BP1, TPD52L2, TPI1, TSC1, TUBA1C, TWIST2, UBAP2L, USP24, USP47, USP8, UTP18, WASHC2A, WRNIP1, XPO6, YAP1, ZBTB7A, ZC3H13, ZC3H14, ZFYVE19, ZNF521

Column: pone.0014152.s005.xls-Sheet1-Gene
Caption: decreased (7 phosphopeptides) PKA-dependent phosphorylation. The complete list of PKA substrates is presented in **Table S4**  Potential PKA substrates identified using SCANSITE.(0.21 MB XLS)  Click here for additional data file
Genes (40): ALS2, C11orf58, CARMIL1, CCNY, CDC42EP1, CTR9, DAB2IP, GOLGA4, HS1BP3, IGF2BP3, IRS2, ITGA4, JPT1, LRRFIP2, MAP1B, MAP4, MATR3, MTMR3, NSFL1C, OSBP, PARD3B, PAXX, PDAP1, PLEKHA5, PRICKLE1, PRKD1, PRPF38B, RELCH, SASH1, SGPP1, SH3BP4, SH3KBP1, SRRM1, STMN1, STXBP5, TAB2, TNS3, TPI1, UTP18, ZNF521
